Source: Rummagene, which extracts columns of genes from supplementary tables. Genes are given as human symbols even where the study used another organism, and not in the table's order.

Genes (7): BRIP1 ACSS3 SDSL BMP4 ADAMTS1 NGF BMPR1B
Column: fgene-15-1457634.nxml-TABLE_3-Gene

Paper: PMC11359847
